Paper: PMC4075766
Source: Rummagene, which extracts columns of genes from supplementary tables. Genes are given as human symbols even where the study used another organism, and not in the table's order.

Column: v1.xml-Table_2-Immune_marker; v1.xml-Table_3-Cytokine
Genes (18): CCL11, CCL2, CCL5, CSF2, CSF3, CXCL10, IL10, IL13, IL15, IL17A, IL1RN, IL2, IL4, IL5, IL6, IL7, IL9, VEGFA
